Source: Rummagene, which extracts columns of genes from supplementary tables. Genes are given as human symbols even where the study used another organism, and not in the table's order.

Genes (2404): SPATA18, POLD3, IMPA2, CD86, C10orf143, H2BC5, CHODL, KRT6B, TAMALIN, IGFBP3, MEX3B, DNAI3, RAET1E, TMEM86A, DUSP9, MACC1, ZDHHC2, PCSK1N, IGBP1, CEBPD, PPARGC1A, DCLRE1B, CITED4, APOL3, MYOM1, ANKRD44, PTCHD4, SERTAD4, KCNC4, SOX4, ARHGAP27, SLC38A2, H2BC6, KCNJ5, ETV5, C11orf65, STX19, SERPINB13, CDKN1A, KIF20B, SPOCK1, NTN5, DLL1, POU2F3, PASK, KRTAP19-1, ADGRB1, RTN4RL1, ZNF367, GPR63, TSPAN10, HEYL, PDK3, PKMYT1, LAMP3, PCDHAC2, SHLD3, CA12, LIMCH1, NSG1, CEP57L1, SEMA5B, FST, SFMBT1, KCTD14, CCDC136, BIN1, ABLIM2, H2AC8, ZSCAN31, KRT19, SLC39A2, OIP5, HCLS1, NT5M, STMN1, CCNF, CEP128, ANKLE1, KCNN3, FOXQ1, CYSRT1, SRD5A2, KRT5, PKIB, TBC1D3K, IFIT2, SNAI1, COL9A2, PNPLA1, E2F1, PPP1R15A, SERPINB7, DZIP1, PSD, GUCY2D, CRYAB, KPRP, KLK7, SIGIRR, RPL39L, DUSP1, LRRC66, LCE1F, MCUB, AKR1C2, UBR7, RHBDL1, EFCAB8, PON3, IFNE, SOX6, IL24, CD83, SPC24, NADSYN1, KRT13, CCT6B, RFC3, ACOT4, RIMS3, KLK6, NOSTRIN, BDKRB1, RBP7, CENPL, CCDC163, RDM1, RCAN1, ELOVL4, TOMM40, RGS12, DOCK2, LEPR, NT5DC2, FETUB, ADTRP, AURKB, NUPR1, MCAM, PPL, VASN, RECQL4, CLDN11, ROR2, CFLAR, EEIG1, PKN1, MAF, NDN, STRC, TRIM22, KYNU, ZBED8, SORT1, CXCL14, BRI3, PLIN1, SYTL1, FGFR4, SNX22, FER1L5, ARPC1B, GPR137C, STBD1, CHRNA5, GPX2, YBX2, SUGCT, DHRS9, GPR75, ADAMTS4, SIDT1, TELO2, NCAPD3, ERCC6L, CEMIP, RMI1, ECT2, UBE2S, ITM2B, ZNF70, MMAB, PRKAA2, MYZAP, SYTL2, PHLDB3, LTB4R, S100A16, SULF1, TNFRSF1B, FERMT1, ERCC2, PLA2G4D, PARP2, IER5L, CEBPA, CAMK1, IGFL2, SYNJ2, SLC2A14, APLP1, AUNIP, CRELD2, KLHL31, SEMA6B, S100A3, FOSL2, PARPBP, MAL2, MYBL1, EDN2, IRF2BP2, PPP1R3F, PECR, NDC1, CCDC152, LRRCC1, CCDC154, PIK3C2B, APCDD1L, NCCRP1, KCNK5, ZBTB16, DENND2C, DIRAS1, SLC19A1, PSAPL1, FLG2, DNAJC4, ACVR1C, KRT14, SLC43A1, CENPU, POLR3G, PI4K2A, PCDHGB7, GJB5, SPRR4, ZNF135, DKK2, CLDN4, TMEM238, HES1, PHOSPHO1, SLC47A2, CDNF, CYP7B1, NETO1, HES2, TWIST2, RXRA, TSPOAP1, YPEL3, KIF26B, ENPP1, AP3B2, NR4A1, SLC25A13, NRGN, GCNA, FANCA, POLD1, LGALS7B, TMEM254, KANK4, EPB41L2, NANOS1, GINS4, BCL2L2-PABPN1, SAA2, LBHD1, TOE1, WNT10B, PLK4, HR, TTBK1, RP1, TET1, ZSCAN18, HFE, MCTP1, DUSP14, TCOF1, NUDT1, KLF3, NETO2, TRPC6, MARCHF4, LMCD1, KCNS1, ATP2A3, ELAVL2, GLYCTK, TMEM150C, PDIA4, GREB1L, LGI2, SLC22A31, CRYM, FCMR, C1orf116, CHI3L2, CASS4, RENBP, CACFD1, CMKLR2, NPTXR, MATN3, MDM2, TSPAN15, PPIH, MOXD1, ANP32E, PAPSS2, H2BC21, KRT222, SACK1D, ALOX15B, SGO2, UGT3A2, DDIT4L, SATB1, LDAF1, POLD4, PSRC1, RIBC2, MCM6, CENPE, KLHDC1, DENND6B, SCLY, ZNF483, TONSL, CHGB, ZNF862, RAB3D, FOXM1, GPR4, XKRX, PLIN4, EPS8L2, KPNA2, UTP20, LCE6A, KCNH3, HSPB1, MUC20, B3GALNT1, LRR1, NREP, DSC2, WDR4, KLHDC8B, TMEM200B, SASS6, MAP2, DUOX2, SPTSSB, KIF18B, ZNF492, HAP1, HPSE, GJC1, ACLY, PIM1, NGF, AKR1C3, SCNN1A, LRRC2, SLFN5, HSPA5, CLSPN, CYS1, PORCN, PCDHGA12, CACNG4, ADAMTS6, TPP1, SPRR1B, DSC1, CHTF18, ST8SIA4, ACACB, CCNE2, AGR2, EPCAM, ASPM, RNF223, CORO1A, KLRD1, ZNF280B, CTSK, KCTD11, TMTC1, UHRF1, PTGES, DST, MMS22L, OLFML2B, GNG11, HSPB8, COL4A2, LIPE, CNTNAP4, WWOX, BMP4, SYTL4, DNAI4, POLQ, CCDC80, SHANK1, CTXN1, ADGRA2, COTL1, BUB1B, PADI1, TMEM125, PPP2R2C, AMOT, SPMIP5, TDRD6, TNXB, TRAIP, HID1, MPZL2, RASGEF1B, LCE3A, NAB2, IL27RA, RRM2, IL10RA, IDUA, GAREM1, SMIM14, AKNA, POLR3K, HOXD8, TRPV4, SHC1, METTL21A, PSORS1C1, MAMLD1, WNT11, ZNF524, NOTCH4, SHISAL1, PERM1, SLC13A3, RASSF5, ACAT2, SLC9A3, H2AC6, RIPPLY3, TAGLN, FGF1, FANCM, CBX4, FLG, KIF19, RHNO1, NKX3-1, ZNF93, LOC112694756, H2BC12, GAS2L3, UBASH3B, SBSN, NEK2, CAPNS2, DOK1, RAB17, PLAT, INPP5J, TFRC, CENPW, SLC45A3, NCAPG, SYT8, S100A6, TGFBR3, SSBP2, ZYG11A, TTLL4, MCHR1, KCNMB4, CALML5, PCLAF, NALF2, SYT5, ARHGEF37, ATXN1, STARD5, CHAF1A, WNT6, TRAPPC5, ADM5, IGFBP7, RELT, CCNA2, HCAR2, MLPH, HASPIN, PDK1, HIP1, CDC7, GOLT1A, PROX1, BMERB1, IKBKE, IL1B, ADAM32, ZNF726, CUL9, PGBD5, CXCL5, PLEKHG1, S100A7, NCMAP, HCN3, NFKBIL1, H4C8, DPP7, FADS2, SH2B3, PCDHGB5, FEN1, CBX2, SOX9, HCAR1, SCEL, ANO1, ZWINT, BCL2L12, SH2D4A, TLR2, RAB42, NIPAL4, HAVCR2, ATAD5, PALM3, CDKN2B, KIF11, CGB7, TSPAN33, IGFBP2, TPRG1L, POLM, SPOCK2, MCM2, TMPRSS11D, TNFRSF11A, MAPK8IP2, DEFB103A, CD248, TNNI2, CHAF1B, B4GALNT3, HNRNPM, SEMA3C, ADM, ATP6V0E2, SDR9C7, PHF24, LRP8, DHFR, PCYT1B, FAM43A, EZH2, RAD51D, AGMAT, COL12A1, BCL6, GSDMA, GPSM1, ADGRG6, RAPGEFL1, TENT5A, NAALADL2, MSH4, PPCDC, CITED2, UGGT1, CA11, LCE1C, SLC46A3, MSTO1, PALM, MYH15, HNRNPR, CCK, HLA-DPB1, TCF7L1, CEP295, RLN2, RNF150, LRRN4, SPINDOC, PSORS1C2, CYP4F3, LGALS9, TGM1, FAM25C, GCH1, TMEM236, SLC37A1, PRKG1, DNAJC9, TTK, TUBGCP3, CDK2, MPP2, ARLN, LYNX1, RHEBL1, ASTN1, HNRNPA2B1, TBC1D3L, SRSF1, TUBD1, MSH6, FOS, DRC10, SLC29A2, RAB27B, CERS3, ZNF883, PLEKHN1, SOWAHB, ESPN, SDC4, TSPYL5, PRKN, FRMD5, HSD17B2, C8orf88, FADS1, FBXO2, NCEH1, MIS18A, BEAN1, APOC1, WDR90, BORCS8, GPR35, CYB5R1, GPR3, TM6SF2, ZNF257, CEP55, HSP90AA1, CYB5R5, KLF9, FANCI, RGS2, SLIT2, PIGZ, F8, CDKL1, SGK3, GPR143, FANK1, ATP10B, DTL, EXOSC9, PARP15, PMP22, SYT15, BICD2, EFR3B, DHTKD1, KLK10, PRR36, SLC6A2, GINS1, PLA2G4E, S100A8, VSTM2L, PRR9, GARIN1A, SERPINE2, AMACR, PRTFDC1, SH3BGRL, CIDEA, BIRC5, SNORC, INSIG1, MAB21L3, PYCR3, DNALI1, HMGCS1, MIS18BP1, COQ3, PLD5, MOCS1, TIMP4, CNN3, CTSD, ABCC3, LCP1, FGGY, DSCC1, SYT7, TCF19, ZBTB7B, DHX9, RAB15, GLIS3, CD24, RAD51, SLC22A23, KRT9, GDPD2, CPQ, CNKSR2, SLC10A6, MCM4, CDK1, IGFL1, CABLES2, DBF4B, PLA2G3, STX11, THBD, PCDHGA7, IL36RN, MAGI2, PLA2G4B, UBE2H, AOC3, TYRP1, HAS2, CDC6, CA2, MDC1, CEACAM6, COL6A2, ZFPM2, LCE1A, GM2A, DLX3, ABCA12, HSF2BP, ADAMTS12, MTHFD1, TMEM184A, SLC9A9, CARMIL3, LHX5, SLFN11, PRSS8, ALDH3A2, KIFC2, RPS27L, DHRS1, GPC1, SGPP2, SLC6A14, FOXO1, DSC3, MTFR2, ENPP4, CRISPLD2, GLTP, ACRBP, CDCA7L, TMEM204, PCDH18, ST8SIA1, RASSF6, TUBA1B, DHRS3, SAE1, SPATA24, SCARA3, GNB3, PCDHGA10, SCUBE2, PPP2R2B, CASKIN1, SEMA3D, PODNL1, HMMR, ANLN, CDT1, RASGRF1, PRIM2, KIF20A, RUNDC3A, EPHX2, ITPKA, SLC26A7, SRRT, WDR62, SRD5A1, DLGAP5, HAGHL, TREX2, PACSIN1, DEPDC1, CNTNAP1, POLA2, EPHA4, SERF1A, DUOXA1, DNA2, NAV3, RFWD3, TLR6, ATF3, TP53AIP1, NOTCH1, ZNF83, OVOL1, OTUD1, PI3, KIF15, AANAT, CXCL1, TXNRD1, C2orf66, SDCBP2, SPRR5, FGD3, PITX1, KLK12, CHST6, PFAS, ABLIM3, GALNT12, TICRR, TUBB, SLC16A9, SPOCK3, LRRC20, FLRT3, AKAP5, DIAPH3, MIMS2, KRT78, GBGT1, HEY1, SIK1, EPHX4, HMSD, GRHL1, SERP2, MT1X, CLEC11A, PGP, GRIN3B, CDCA8, HJURP, MAN2A2, RFC2, IL13RA2, SPON2, TBC1D2, EME1, BRI3BP, TPT1, EBP, LAG3, SERPINB5, KLHL24, FGF2, NEGR1, DPYSL3, SUV39H2, GPR15LG, SQSTM1, GTSE1, ID2, RTN2, PODXL2, DEGS2, NUSAP1, ZNF836, PYGB, VSIG10, TUBA1C, ADAM8, MALL, NCAPG2, ABHD11, CTNNAL1, GALNT5, EPAS1, GJB6, ADAMTSL4, CPEB2, SACK1E, SCAMP5, KRT75, KIF24, NHEJ1, DHRS13, HTRA1, ARHGEF39, ERCC5, POGLUT3, RNF112, RNF128, ARHGAP33, CENPX, MTSS1, LOXL3, DDX39A, SMURF1, MAMSTR, ADAMTS3, FBLL1, PGLYRP4, SMIM38, RAD54B, CHST2, TOMM5, HNRNPD, SPDL1, DSG1, ABLIM1, CCDC77, CPA4, PARD6A, CEP78, MARCHF3, TOB1, UAP1L1, CIMAP3, MPP1, ALMS1, PEX39, ZNF511, IGF2, SAMD3, KIF22, TNF, POLR2J3, MANBA, GREB1, TPRG1, PCDHA12, TRIB1, TMPRSS13, NPAS1, FOXA3, CLEC2B, SOX8, NHSL2, SLCO4C1, SLC29A4, ADD2, SHC2, ITGA4, FUT4, ZDHHC6, GLYATL2, TMPRSS11F, TMEM170B, LXN, ZPLD1, CRB1, RORA, NUP62CL, BUB1, C1QTNF12, GAS7, ORC1, TEAD4, HAS3, CBFA2T3, DAP, TYMS, SLC22A15, RCN3, PIK3IP1, PLA2G4C, CSF2, DBP, LMNB1, E2F8, ITGA1, CCDC158, SH3GL3, ARHGAP19, ADAMTSL1, BMF, DGAT2, PPP1R3B, THNSL2, FAM89B, HMGN5, OLAH, PROB1, PSIP1, PERP, SLC16A7, HPGD, CCDC146, MYRF, PDIA2, DHCR7, SLC25A10, TMSB4X, ADSS1, MYPN, TIGAR, EEF2KMT, ATP6V1C2, NASP, KLK11, PRDM5, ANKRD35, BCL6B, FAM161A, SLCO2A1, MCOLN2, RHCG, TMEM200A, CSF2RB, KPNA7, IDI1, DTNA, SESN3, M1AP, GDPD3, NRCAM, MEOX1, SLFN13, GLRB, RAET1L, GJB4, HSD17B7, SLC22A14, TBC1D30, COL8A1, EGR2, MUC15, SMIM10L2A, BUD13, GGH, KLHL35, RRAD, FBXO32, SERPINB12, SKP2, RARG, CYP4F22, SLC39A11, STAMBPL1, TMEM134, HELLS, IFI27, RND3, BFSP1, CLCA2, LYPD3, TMEM269, RGN, MVD, SCD5, ZNF626, ICAM1, STKLD1, MYO5B, STIL, MKI67, TMPO, SLC28A3, CCNB2, TLR1, MYL7, KIF5A, AZGP1, IL33, LBR, NFE2L3, MAST4, OPN1SW, ERVMER34-1, SYNE3, KIF4A, H4C9, TMPRSS4, KCTD12, COL4A1, SH2D2A, CLDN5, SOX2, SLC41A2, CLEC18B, C21orf58, IL18R1, ADGRF4, DSN1, LURAP1L, SLC35F4, MASTL, GNAO1, ENDOD1, GDA, RNASEH2A, LYPD5, PLPP3, SAAL1, HHAT, SYDE1, GSDMC, ZNF732, SAMHD1, FBXO43, RRAGB, FIRRM, CDC42EP5, ELFN1, IL36G, MMP10, HPDL, PRPS1, CST6, AURKA, PGLS, LIPM, PIMREG, DSG3, CEP152, ADIPOR1, PRNP, H2AC25, WNT9A, CGAS, DISP2, H2AX, ZNF385D, C1orf226, CDIP1, TCEAL7, WNT10A, RAPSN, AK8, FANCG, WRAP53, DYNC2I2, RAD18, CDC45, P4HA3, ANG, NPAS2, AADAT, ZNF530, EXO1, LEP, AKR1B10, SEMA3E, MAPRE2, MXRA5, RBM24, BBLN, NCAPD2, CRNN, SCG5, EPHB6, H2AZ1, SLC30A1, LRRC3, ENDOU, ELFN2, WNT7B, NUDT13, SERPINB4, ETV1, SIGLEC10, TEX30, HAPLN2, COL6A1, COQ7, ZNF251, KRABD1, SLC25A19, TOP2A, DACH2, SACK1C, LIMK2, KIFC1, SPRR2F, NFAM1, BMP2, MN1, FAM229A, VAV3, ZFP36, CALR, KCNK6, HSPB3, TIPE3, IGFN1, SULF2, CORO7, ARHGDIB, CACYBP, HLA-G, CAMK4, KLK5, NHLH2, PCSK9, SRMS, SNX10, ZNF185, GDF15, SPAG1, SEC14L2, ARHGAP24, CYB561D2, ATG9B, CHAC2, C5AR1, CCDC15, ENDOV, CRABP2, MYO5C, SULT4A1, UPP1, SIRPB2, SPRR2G, RGMB, RCSD1, MUC19, ITPRIPL1, BTG1, ATP12A, DDN, FSIP2, CBLB, CTSH, ATPSCKMT, WDR17, IFI44L, CALML3, MICB, TFAP2A, EPPK1, C12orf76, AKAP12, DERL3, PLEKHG5, NCALD, CCL20, EEF1A2, KDM7A, PKN3, RORC, BCL2A1, PRICKLE2, ENO2, PHYHIP, ADAMTS13, ASPNAT, TMEM201, ZNF85, RHOV, INSL3, C21orf91, H2BC18, EPS8, TMEM45A, SERPINB3, KIF18A, APOBR, RUMY2, B4GALNT1, MAML3, KLK8, CDH16, FBXW7, ZNF365, SLC2A1, SLC16A13, VSNL1, DTWD2, SKA2, MCM3, DOCK10, ACYP2, BBOX1, KCNAB1, CPNE2, FAP, PHLDB2, NUF2, TRDMT1, LPAR6, HAT1, CWH43, S100A4, FGD2, FIGNL1, NDC80, TNS4, PYHIN1, FERMT3, C1QTNF2, TRIAP1, ITPKC, TMEM178A, CHPT1, KCNN4, MLH1, RASEF, GCNT4, DEXI, WDR76, OVCH2, PKIA, TCF7, IL23A, CCNB1, PHF19, NMRK1, KLF7, LY6G6C, MYCL, C1QL4, CENPH, VANGL2, ESCO2, IQGAP3, KCNAB3, PLEKHH2, BRINP1, CTPS1, DNMT3B, C19orf18, NCAPH, ARHGAP11A, ARHGEF4, WNK4, SHCBP1, MYBL2, MYOM2, CCDC150, ZNF512, ARHGAP18, SPX, RAD54L, C4orf46, FAM111B, GABRE, TNNT2, ZNF844, POLE, GEN1, FBXL16, MMP1, HAUS5, HSPA8, DUSP15, WFDC5, CHEK1, TK1, AHNAK2, OLFML2A, CLDN16, MAB21L4, TTC9, HELB, CFAP53, RASD2, MLXIPL, CPE, ODC1, HOPX, XRCC2, MXD1, FOXRED2, ZNF695, HS3ST6, SPRR2D, ARL11, MCM10, PHYHD1, TINCR, ACKR2, SPC25, NFKBID, CRY1, VRK1, CNTLN, ZEB1, FLVCR2, CASZ1, RNFT2, CCDC18, BST1, MYO16, ADRB2, UBE2C, ETS2, NSL1, ADORA1, WIPF3, GINS2, PHYH, TGFBR3L, FOXC1, PNPLA7, LRRC75A, IL34, PSMB9, CFAP184, UNC45B, C1QTNF3, UGT8, XDH, DNAH5, THBS4, ST6GALNAC2, ASS1, TBXA2R, WDR86, ASRGL1, SACK1F, RADX, HMGN2, CD1D, RNASEH2C, SDF2L1, GSDMD, KRT86, EXOC3L1, EPHA7, RUMY1, ARRB2, DEFB1, PSMC3IP, XG, SPTBN5, WFDC12, PM20D2, CAMK2A, PNRC1, CHST10, RACGAP1, FADS6, NUDT15, MMP3, MNT, TREM2, PLEKHM1, FANCB, DNASE1L2, HHIP, RAB7B, BST2, SPRR2A, TTC39A, MTARC2, KRT16, FBXO5, AOC2, PAQR5, CENPK, TMEM52, BAG2, SLC19A3, CDK2AP2, SLC8A1, LRIG1, EEIG2, LRRC45, DMC1, POU3F1, NPW, SKA1, GPR176, KIAA1958, ALDH3A1, PNLIPRP3, CBX1, ANKRD24, S100A12, BTBD16, CENPP, STAT4, TEDC2, C18orf54, STK33, LNP1, TIMP3, LOC102724560, JUNB, ASPRV1, KIF14, GPR160, SPDYE2B, PLEKHO1, RNF225, RUMY4, GLYATL1, SLC22A3, CRLF1, HSP90B1, MTURN, CDKN3, DDX11, NEIL3, SPINK6, RNASE7, SDC2, FUS, ADGRG1, SMC1A, LCN2, CHGA, ZNF841, C1orf53, MST1, SIPA1L2, DUOX1, DYSF, METRN, TFEB, RGS16, TIE1, CCP110, IRAG1, CENPA, LCE3E, BBC3, NLRP10, FOXN1, ZNF704, PREX1, KRT17, SFTPD, PRODH, CCDC34, C1QTNF6, TUBB4B, CCDC134, KLF11, CA9, TTLL1, RRAGD, RNF135, GJB2, FANCD2, ID3, ADRA2B, ZNF503, CSTA, CASP14, ITGB8, DUSP10, ITPR1, NOTCH3, LGALS7, DEPP1, SRSF3, HYOU1, RSAD2, PITPNM3, RTN4RL2, CDH26, DNAJC22, SSRP1, TMC7, NSD2, CTSV, SMPD3, PRC1, HERPUD1, BARD1, MRE11, ZNF581, TNFSF15, MRAS, PRMT8, PDXP, TMEM266, GBP6, ADAP2, LYL1, RPS19, NFIL3, DNM1, SMTNL1, ZNF860, FAAP24, MATN2, TMEM106A, ADAM21, CCNI2, SAA1, E2F7, ANKRD29, EPHB3, MBOAT1, CFD, GCLC, MSTN, DLC1, SGO1, NDRG1, COL1A2, RMI2, GAS1, CLIP3, IMPG1, TUBG1, DDIAS, KRT77, SLF1, FCGBP, DNAJB2, TGM3, UBXN11, GAST, ARSI, KCNS2, C1orf74, CFAP119, FOSB, RYR1, SLC5A1, BRIP1, DAGLA, RAD51AP2, LRRC49, NPM2, FBN2, SLC2A6, TROAP, SPTLC3, ZWILCH, TNFRSF25, PRMT1, VGLL3, SYT1, POP1, SLURP1, SKA3, PTPRM, KIF23, FSIP1, PTPRU, LST1, BMP6, CDCA2, PRIM1, DAPL1, SERPINB10, FILIP1L, MMACHC, NKPD1, PDE4A, PLK1, CRCT1, KALRN, HPCAL4, CALCOCO1, IFNAR2, PTK6, CCDC138, DDAH2, TIMP1, LHB, AIFM2, SERPINB2, SIAE, RNF207, NLRP1, RIPOR3, PLAUR, HPX, SPRR3, GPR37, CNN1, SMPDL3B, CKS1B, AMIGO1, KNSTRN, MISP3, KRT6C, FGF11, ADAMTS9, APP, PAQR7, CTSB, HSPA2, DNAJB11, KRT15, MCM7, LCK, TNFRSF21, CPNE4, KLHDC9, PGLYRP3, ZNF517, CSF3, CHMP1B, TRIM29, DDAH1, LRRC37A3, NEURL1B, LIN54, ALDOC, ZNF300, NPL, USP13, TMEM79, VCAN, HROB, DBF4, KRT18, SPRR2B, GDPGP1, SULT2B1, TRIM4, ERV3-1, SLC7A2, MNS1, FSD1, SV2A, SPDYE1, SNCB, GPR137B, C1QL1, KLF5, PIF1, WHRN, LCE3D, HCAR3, RAD51AP1, PLOD2, PRSS27, BHLHE41, RNF222, ZNF467, IL1RN, TMEM97, TCHH, B3GALT4, PLA2G2F, TENT5B, SLC10A2, LY6D, CENPF, PSMC3, ZNF100, PRAG1, CKAP2L, L1TD1, ADAM23, TXNIP, IGFL3, LOC102724428, SFN, TM4SF19, CGNL1, HSD17B14, SGK2, GPR19, CENPI, NRIP3, PNLDC1, HEPHL1, ZNF331, SEC14L6, UNC5B, GMNN, DZIP1L, SLPI, ARL8B, LMF1, CHST4, S100P, FAM25G, ZDHHC23, PCLO, CDC25A, NIPAL2, CFAP70, DLX2, CDC42, SPRR2E, VEGFC, PRELID2, BHLHA15, NECTIN1, PLCD1, BRCA2, PDCD4, TINF2, FAR2, PBK, CD163L1, RANBP1, ZNF469, ANO7, TMC1, PDGFRA, ARL4D, MTARC1, DLX5, MND1, MYLK, IL20RB, PHLDA3, LOC128125822, MYD88, H2BC26, GRIP2, TACSTD2, SPATA13, DHRS2, BLM, ALKBH8, LMNB2, PIANP, XYLB, TGIF1, CAMK2N1, LYNX1-SLURP2, AGAP2, CTSW, ZNF208, SMCP, TMEM45B, NEXN, MYH14, NUP88, CD55, DNAJC3, SLC35G1, NACAD, BCL2L10, ZFP2, MELK, TLL2, AEBP1, EMP2, PLA2G4F, SYT11, RHOD, PXMP2, PRMT6, SLC6A20, GRN, PLCB4, OLFM2, LIPK, TAF7, MYEF2, VSIG10L, APOD, ZNF667, GJA5, ZNF730, BCL2L1, KIF7, RPL39, CPT1C, KLHL13, LRRIQ1, PPP1R1B, ANKRD18A, PAMR1, LRP1, NEK11, ANOS1, DIXDC1, CCBE1, AQP9, EPN3, PLEKHA7, FEM1B, SCNN1B, DOCK4, EFCAB11, SESN1, S1PR3, GADD45G, PCMTD1, ZNF519, NUP35, INPP5D, ADCY1, CDH4, ZNF829, IRS2, SYT16, TOPBP1, DENND2A, TIPIN, TBC1D31, EPS8L1, TP53INP1, MYO3B, CEP135, PPP1R12B, IGFBP5, SMC4, ERFE, RESF1, POPDC3, PXDNL, DONSON, CCDC180, SAPCD2, DSP, GLIPR1L2, ALS2CL, DAPK1, KCND3, CFAP68, COQ2, GAA, CRACR2A, KPLCE, ZNF425, BLNK, WDHD1, HSF4, CD22, FOXRED1, MPHOSPH9, SMURF2, OLFML3, OVOL2, PCDHGB4, FANCL, GAMT, PPIL6, TRIP13, RAET1G, GPNMB, REXO5, SLC44A4, SAXO6, SFXN2, KNDC1, ERICH5, BCAT1, PKP1, ZNF750, AMY2B, PRX, AKR1E2, SLC6A11, CERS4, NEFL, DDIT4, FSTL4, TDRKH, APCDD1, VAMP5, BRCA1, EPHX3, SEMA6D, CHRNA6, CENPQ, KRT80, NTNG1, PAGR1, GGT6, STEAP4, PLCD3, EFNA3, GRIP1, TMEM187, NTN4, FASN, MCM5, CCN2, ZNF90, TNFSF13B, CENPM, TXNDC16, SEMA3A, WNT5B, KHK, SPICE1, CDKN2C, TSHZ2, DPP4, SPAG5, FXYD3, MYO19, NEK5, GAS2, USH1G, GAREM2, ERO1B, TSC22D3, MCIDAS, H4C14, KLHDC7B, IFT56, THEMIS2, WT1, SCML2, ZNF432, SLC24A3, CKB, SLC2A3, FOLR3, LOC122455342, OTOP2, PRR15, TRMT2B, CPAMD8, ZGRF1, AKR1C1, HOXB2, SLC68A1, TRNP1, GUCA1B, BNIPL, CIT, TMC4, UCHL1, MYO1F, RFC4, ARHGAP4, SPDYE2, HDAC11, RNF152, CLDN17, PCDH1, TMPRSS11E, CPAP, MKRN2OS, GPD1L, DHCR24, BLVRB, THY1, PTGS2, CFAP144, ZMAT3, PNKP, ASF1B, CXCL6, CHST1, PTTG1, LMO1, RET, POSTN, PRSS22, ATAD2, DAPK2, LYST, NEMP1, IL6R, OTULINL, CDC14A, RAP2B, ALPL, CD70, CLYBL, AQP3, ORC6, ITGB3BP, ZNF165, SNX32, FGFRL1, SAXO4, HS3ST3A1, CDKN1C, MYB, A2ML1, NMNAT2, CARD18, KRTAP2-4, SNRNP25, ALOX12B, GSR, KRT23, LIG1, TNFRSF8, DNMT1, ARHGAP26, SMCO4, NR1I3, MTBP, PCOLCE2, NOD2, ACOX2, ZNF620, CIMAP1B, CLN6, PLPP4, TNFSF4, NSUN7, TPX2, PALMD, HYLS1, BSPRY, COL23A1, FUT8, INCENP, MACROD2, DHDH, SLC39A6, NMB, OVGP1, IFT70A, SAT1, ZNF610, LRP11, PARP1, C5orf34, CYP2E1, APOE, SPNS2, C22orf23, HMGB1, BGN, ANXA6, PRDM1, MAP7D2, S100A9, CCDC187, SNCG, NECAB1, SHMT1, RFC5, LOXL2, TRA2B, H2AZ2, NAPSA, CDC25C, CIP2A, MAD2L1, KRTAP2-3, IFITM1, KRT1, TGFBI, CAPN3, NRARP, CNFN, DEK, CYP1A1, MAP3K8, TAF5, SYT15B, KRT6A, NLGN3, BTG2, LRWD1, TYMP, NAA40, RAB19, E2F2, GARIN5A, FRMD8, TLR5, C1orf54, TRIM66, ULBP1, VASH2, SYTL3, CYP1B1, PCDHGC5, COL4A5, PLEKHH3, IL12A, SPRR1A, BIRC3, PLCH1, HAUS8, CELSR1, COL4A6, ARL13B, ZNF846, ABTB3, KRT27, DDX60, PLEKHH1, TBX19, DHRS12, IVL, CBX5, TAFA3, FAM181B, MMP28, DEPDC1B, ASCL2, ELF3, VIPR1, NEDD4L, USP1, ACP7, JUP, TENT5C, POC1A, CENPN, TGM5, HAUS1, ZBTB8B, GIPC2, UNC5A, RGPD5, CSRP2, SCN2A, NUCB2, PLS1, ACKR3, GSTM2, FDPS, RDH12, SELENBP1, ESM1, IL20, CDH3, ROBO4, TMBIM1, DUSP7, CTF1, CAMK2D, HLA-DPA1, CLDN1, KLF4, BPIFC, UBE2T, LYAR, KRTDAP, MMP25, ELOVL6, FTH1, RBL1, ARRDC4, KLK13, ADSL, RRM1, FHIT, FKBP11, EGR3, LMNTD2, TNFSF10, ACTA2, SYT14, BORA, TM7SF3, MGAM, H3C6, RGMA, CDCA5, DUSP13B, ANKRD22, MMP9, CENPO, LOC102724594, VWA5A, AXL, GMPPB, ADGRE5, TLCD4, ALOX5AP, LORICRIN, NCAPH2, H2BC15, NRM, TRIM59, GRHL3, LPIN1, ARRDC3, CARD14, RHPN1, ECM2, MAP2K6, SLC29A1, ZNF596, PRR11, EPGN, RASSF4, LIPH, AVPI1, IFI6, CD72, VWCE, SORCS2, IGSF22, ARL17A, LIN9, TUT7, MCM8, GPR162, TEDC1, RUMY3, H1-2, RFXAP, KNTC1, DTYMK, ESPL1, CLSTN2, ANGPTL4, SYNPO2, EVPLL, MSH2, SDK2, FAM89A, FTL, EVPL, ABCC11, FBXL14, ZFP36L2, ZNF724, CLIC3, POLA1, DCDC2, ABCG1, DBNDD2, LGALSL, DRD4, H2BC4, NLRP3, GNAL, CDH13, RPA3, TMEM132B, GLIPR1, CFAP74, GLCE, ARHGAP29, IL7, GINS3, CLCN6, ID1, POLE2, HAS1, JMJD8, SLC25A40, STRBP, RPS6KL1, TIMELESS, CALB2, MR1, NUP107, PSG4, LAMA3, KLRG2, SLC43A3, KITLG, IRAK2, MRPS17, SLC67A1, ARHGAP30, PLXDC2, TOM1L2, OXCT1, FBXL8, AGTPBP1, HHEX, GLDC, LEMD1, H2AJ, AFG2A, BAMBI, IGFBP6, ADPRHL1, KNL1, NECTIN4, CA13, SLITRK6, APLN, BAALC, ANKDD1B, MAFB, IRF6, INA, METRNL, SYN1, SUV39H1, TSPAN19, CDCA3, PCNA, COMP, CDCA7, EXOSC2, MANF, ADH7, CD320, KIF2C, SPINK5, SCNN1G, TCEA2, SMC2, HMGB2, LCE1B, CD74, EPHA8, IL7R, CDC20, SLC17A9, CREBRF, RNF39, DPYD, TACC3, PRUNE2, CKS2, ALDH3B2, CARMIL2, LRRC8A
Column: aging-16-206117-s001.xlsx-Supplementary_Table_1-Supplementary_Table_1_DEGs_of_reversibly_immortalized_keratinocytes_with_PBS_or_Dox_treatment

Paper: PMC11466489 (part 1 of 2)
